Paper: PMC12570227
Source: Rummagene, which extracts columns of genes from supplementary tables. Genes are given as human symbols even where the study used another organism, and not in the table's order.

Column: IANN_57_2576636.nxml-Table_2-Gene_name
Genes (39): MMP3, CHGA, PHF21B, TNC, AP2A1, PRKCSH, IGFBP2, SERPINA3, RNPEP, JMJD1C, AGT, NUCB1, ORM1, HSP90B1, PGA3, ASGR2, VASN, LMAN2, OLR1, SPTBN1, GRN, GKN1, VCAN, IGFBP4, IGF2R, CILP2, SPP1, ITM2B, LAMB1, PLIN3, GOLM1, LAMA2, VCL, DAG1, MYDGF, MUC1, VWF, PRAP1, NPC2
